Paper: PMC9761091
Source: Rummagene, which extracts columns of genes from supplementary tables. Genes are given as human symbols even where the study used another organism, and not in the table's order.

Column: CAM4-11-4900-s001.xlsx-mut_uni_cox-Supplementary_Table_1_Results_for_univariate_analysis_of_mutations_from_stage_IV_CRC_patients
Caption: (Figure 5). R software was used for univariate and multivariate analyses (Table 2; Table **SS1**)  Table S1  Click here for additional data file
Genes (488): ABCB1, ACADM, ACOX3, ACTC1, ACTR1B, ACTRT1, ACVR2A, ADGRG2, ADNP2, ADRA2A, ADRB1, AGBL1, AGTR2, AKAP3, AKNA, ALG5, ANAPC1, ANKRD10, ANKRD52, ANO3, AOC1, AP3D1, APBB1, APCDD1, APLP1, APOE, AQP6, ARFGAP2, ARHGAP15, ARHGAP29, ASRGL1, ATE1, ATP9B, B3GALNT2, BACE2, BAHD1, BCAP29, BCAS1, BLTP1, BNIP3L, C11orf58, C16orf54, C16orf82, C2CD3, C2CD4C, C6orf141, C6orf52, CACNG2, CARMIL2, CASR, CAVIN2, CAVIN4, CCDC150, CCNL1, CCR3, CD109, CD96, CDH20, CDH22, CDH8, CDHR5, CDK8, CEACAM1, CEP350, CEP85L, CETN1, CFAP73, CFAP95, CFI, CGB5, CHAT, CHD6, CHL1, CIMAP1D, CIT, CLCA4, CLDN19, CLDN20, CLDN6, CLDN8, CNGB1, CNTN4, CNTNAP5, COL9A1, CRAMP1, CRYL1, CSN1S1, CTNND2, CUL9, CXorf58, CYP2B6, CYP3A4, DAO, DBR1, DCAF5, DCC, DCHS2, DDX60, DGKK, DHX30, DHX38, DIP2C, DNAH10, DNAH6, DNTT, DNTTIP2, DOCK9, DRC1, DSG4, EHBP1L1, EIF1AX, EIF2AK4, EIF4B, EML6, ENOX2, EPB41L4A, EPB42, EPHA1, EPS8L2, EQTN, ERGIC3, ERI2, ETNK2, EYS, F2, FAAH, FAM47C, FANCD2, FBN2, FBXO41, FER1L6, FGD1, FGF21, FLNA, FLOT1, FMNL3, FOXN2, FREM1, FRMPD4, FSCN3, FSTL1, FXYD4, GAB2, GABRA3, GABRG3, GALNT9, GANC, GBX2, GFRA4, GGACT, GJC2, GPBP1L1, GPR4, GRB14, GRHL1, GRIA2, GSDME, H2AC12, HAAO, HERC3, HERC5, HGF, HID1, HNRNPA3, HP, HROB, HUWE1, IAPP, IBA57, IER3IP1, IFI6, IFNA6, IL16, IL18RAP, INTS13, IQCK, IRF7, IRS2, ITPRIPL2, ITSN1, JRKL, KAT6A, KCNAB3, KCND3, KCNH2, KCNMA1, KCNMB1, KDR, KIF18B, KIF26B, KIF7, KLC2, KLHL2, KLHL8, KMT2A, KRT28, KRT71, KTN1, L1CAM, LAMA1, LAMB1, LANCL2, LBP, LEKR1, LGALS4, LGR5, LIG4, LINGO2, LMBR1, LMF2, LMOD3, LOXHD1, LPO, LRP4, LRRC56, LTBP1, LYPD4, MAGEB10, MAGEE1, MAP2K4, MAP4K1, MAPK9, MATN2, MBD3L2, MBNL2, MCM3, METTL3, MEX3B, MGA, MGLL, MON1B, MORN2, MPPED1, MRPS27, MS4A5, MTCP1, MTR, MTX1, MUCL3, MXD3, MYH3, MYH4, MYO1F, MYO5A, MYO7A, MYO9A, MYT1L, N4BP1, N4BP2, NAV2, NBPF9, NCAN, NCLN, NCOA7, NCR1, NDRG2, NDUFS7, NELL1, NEUROD4, NEUROG3, NINL, NIPSNAP2, NOL9, NPAS3, NPR2, NR1I2, NRN1, NTSR1, NUP98, NXPH4, NYX, OR13C3, OR2A7, OR2J2, OR2J3, OR2L13, OR3A2, OR51I2, OR52J3, OR56A1, OR5V1, OR6Y1, OR7G2, OSBPL9, OTOS, OVCH2, P4HA1, PAK3, PAK5, PARD3, PCBP1, PCCA, PCDH1, PCDH10, PCDHA3, PCDHB11, PCDHGB7, PCP4L1, PGR, PHLDA2, PIWIL1, PKD1, PKIA, PKN1, PLA2G4E, PLOD1, PLS3, PODXL, POR, PPARGC1A, PPP1R16A, PPP1R1B, PRAME, PRDM2, PRKAG2, PRLHR, PRRG1, PRRT2, PRRT4, PRUNE1, PSMB4, PTDSS1, PTHLH, PTPN11, PUS10, PYGL, R3HDML, RABL6, RANBP17, RANBP6, RAPGEF1, RAPGEF4, RASGRP1, RB1, RBM27, RBM47, RFTN1, RFX4, RGN, RGS9BP, RHOD, RIPOR1, RIPOR3, RNF17, RNFT2, ROBO1, ROR2, RPL3, RPS6KC1, RSL1D1, RTL1, SCAPER, SCARF1, SEMA4C, SERPINB5, SFTPC, SGTB, SIGLEC8, SIPA1L1, SIPA1L3, SKIL, SLC22A24, SLC22A6, SLC24A3, SLC25A30, SLC27A4, SLC32A1, SLC38A1, SLC38A12, SLC49A3, SLC6A13, SLC8B1, SLCO1B1, SLCO6A1, SLITRK1, SNX9, SORCS3, SPACA4, SPATA31C2, SPATC1L, SPEG, SPOCD1, SPTBN1, SPTBN2, SRPK3, SRSF4, STAG2, STARD4, STEAP2, STEAP3, STMN3, STRA8, STX18, SUPT3H, SYF2, SZT2, TAAR6, TAB3, TBKBP1, TCEAL6, TCF23, TCHH, TENM1, TENM2, TFEC, TFR2, TIMP4, TLL1, TMED9, TMEM109, TMEM181, TMEM236, TMEM244, TMEM266, TMEM45A, TMEM63A, TMEM63C, TMEM64, TMEM72, TNFAIP3, TNRC6A, TP73, TPSG1, TRAK2, TRAPPC2, TRAPPC8, TRIM24, TRIM46, TRIM49, TRIM49D1, TRIM69, TRIML2, TRIP6, TRPA1, TRPS1, TSPAN10, TTC21A, TTC8, TTLL6, TTLL8, U2AF2, UBE2NL, UBE2Q1, UBR1, UNC80, UQCC3, URB1, USP20, USP22, USP24, USP38, USP49, USP7, UTS2R, VIRMA, VNN1, VPS18, VSIG1, WDR81, WHR1, WNK4, WWC2, XKR5, XKR6, YY2, ZBTB40, ZC3H18, ZDHHC11, ZFP1, ZFTRAF1, ZFYVE26, ZNF134, ZNF148, ZNF227, ZNF345, ZNF418, ZNF432, ZNF443, ZNF492, ZNF521, ZNF543, ZNF575, ZNF662, ZNF839, ZNFX1, ZSCAN20, ZXDC, ZYG11A

Column: CAM4-11-4900-s002.xlsx-SupplementaryTable2-Supplementary_Table_2_Results_for_univariate_analysis_of_differential_transcription_from_stage_IV_CRC_patients
Caption: R software was used for univariate and multivariate analyses (Table 2; Table SS1; Table **SS2**)  Table S2  Click here for additional data file
Genes (97): ABCA9, ACADS, ADAMTSL3, ADHFE1, ADTRP, ARHGAP20, ATP6V0A4, BARX2, CALCA, CAVIN2, CCDC69, CCNO, CDKN2A, CIDEC, CLDN9, CLEC10A, COL7A1, COXFA4L3, CPA3, CRYBA2, CTNND2, DCSTAMP, DNASE1L2, DPF3, DSCAML1, DUSP9, ECRG4, EDN3, ERFE, FAM135B, FCER1A, FEZF1, FGF18, GABRD, GLP2R, GRIN2B, GRIN2D, GSG1L, HAGHL, HMX3, HPGDS, HRK, HSPB6, JAM2, KCNE2, KCNK3, KCNK9, LYPD8, MAMDC2, MASP1, MB, METTL24, MMP8, MS4A2, MSX1, NEUROD1, NEUROG3, NOL4, NOVA1, NXPE4, NXPH4, OTOP3, PAPPA2, PAX9, PBX4, PGGHG, PLA2G3, PLAC1, PLP1, PRKAA2, PSAT1, PTN, R3HDML, RAB3C, RELN, RHPN1, SAA2, SCN7A, SCN9A, SCNN1B, SCNN1G, SELENOP, SFTA2, SHISAL1, SLC27A6, SLC6A6, SLCO1B3, SPRR2D, STMN2, TBX20, TCN1, TFAP2A, TMEM100, TSPAN7, TTC16, UCN, UNC93A
